Gene lists read by software from the paper's tables and supplementary files (Rummagene). Names were converted to human gene symbols, whatever the organism studied; row order is not kept.

Genes (179): ACOT9 ALKAL2 AURKA CAMKV CAV3 CCNB3 CCND3 CCNO CD5L CD81 CKAP4 CLEC2D CLEC3A CLSPN CMIP CMKLR1 CNOT9 COL11A1 CPA1 CPD CPOX CPSF2 CPSF7 CSE1L CSRNP2 CTNNA3 CTNNAL1 CTNNBIP1 DAGLA DDI1 DDT DNAJA1 DOCK1 EEA1 EEF1E1 EGFR ENY2 EZR FAAH FAM135A FBXW4 FCER2 FERMT3 FKBP4 FMNL2 FUBP1 GAGE2E GDA GDI2 GPD1L GTF2F2 H2AC19 HAUS3 HDAC4 HECTD1 HIPK4 HLA-DQB2 HLTF HMBOX1 HMGCS1 HPS1 HSPA4 HUWE1 IL21 IMMT IPO4 IREB2 ITGB1 JAKMIP1 KCNJ1 KCNK5 KIR2DS2 KRTAP1-3 LANCL1 LCMT1 LENG1 LTA LY6G6C MAPRE1 MCM4 MCM7 MICAL2 MINDY3 MPZ MRPL30 MRPS25 MSRA MTFR2 NAA35 NCOA4 NDUFA8 NHLRC4 NME1 NPBWR2 NSA2 NUCLEOLIN OLFML2B OLIG3 OR10G8 OR12D3 PAGE5 PDCD5 PDP1 PEX19 PGLYRP2 PIK3R6 PITPNB PIWIL4 PJA2 PNPLA1 POC5 POLA1 PRSS36 PSD3 PSMD12 PSME3 PSMG3 PTAFR PXDC1 RAB20 REST RHBDD1 RHOA RIMBP3 RIMBP3C RIMS2 ROCK1 ROPN1L RPL7A RPS6KA5 RPS6KL1 RPS7 RRP1B RRP9 S1PR4 SCN4A SEMA4B SERTAD2 SETBP1 SGCG SMARCC1 SMCHD1 SNRNP40 SNRNP70 SNRPD3 SNX9 SRSF2 SRSF3 SRSF5 SRSF6 SV2B SYT11 TAF15 TARS1 TEAD1 TFF3 THRSP TIMCC TLCD3B TM4SF19 TMEM87A TMF1 TMPRSS13 TNK1 TPM2 TPM3 TPM4 TRAPPC8 TTLL7 UCHL5 UCN UQCRC2 XRCC5 YTHDC2 YWHAE YWHAG ZC3HC1 ZNF136 ZSWIM3
Column: 41467_2020_18259_MOESM7_ESM.xlsx-Top_correlated_genes-CPEB2
Caption: DEGs and the 1026 MTA1-fCLIP RASGs were enriched on mitosis-related biological processes (Supplementary Fig. **4**)  Supplementary Data 4

Genes (1380): AARS1 ABCB6 ABCC2 ABCC4 ABHD2 ACADSB ACOT11 ACP6 ACRBP ACSL5 ACTB ACTG1 ACTN1 ACTN2 ACTN4 ADAM19 ADAM32 ADAMTS10 ADAMTS2 ADCY7 ADGRF1 ADGRL1 ADIRF ADM ADORA2B ADRB1 ADRB2 ADSS2 AGER AGFG2 AGO2 AGPAT3 AGPAT4 AHNAK AHNAK2 AHSA1 AIFM3 AJUBA AK3 AK4 AKAP12 AKAP13 ALAD ALCAM ALDH1A3 ALDH3B1 ALDH8A1 ALDOC ALG3 ALPG ALPK1 ALPK2 AMOTL2 ANGPTL4 ANKFN1 ANKRD13D ANKRD2 ANKRD34A ANKRD37 ANLN ANTKMT ANXA10 ANXA3 ANXA5 APLP2 APOBEC3C APOBEC3G APOO AQP3 ARHGAP19 ARHGAP24 ARHGAP26 ARHGAP29 ARHGEF10L ARHGEF25 ARHGEF28 ARHGEF4 ARID3A ARID3B ARID5B ARK2C ARL14EPL ARL15 ARL2BP ARL4C ARL5A ARLN ARMH3 ASIC4 ASNS ASPM ATE1 ATF5 ATG12 ATG2A ATG4D ATL3 ATOSA ATOX1 ATP2B4 ATP5PB ATP6V1C1 ATP8A1 ATXN1 ATXN10 AURKB AZGP1 B2M B3GALT5 B3GALT6 B4GALNT3 B4GALT5 BAG2 BAIAP3 BAMBI BARX2 BBLN BCL2L1 BCL2L11 BCOR BCORL1 BDKRB2 BDNF BFSP1 BHLHE40 BICDL1 BID BIK BIRC3 BIRC5 BLCAP BLOC1S2 BMERB1 BMF BMP4 BNIP3 BROX BTG2 BTN3A1 BTN3A3 BUB1 BUB1B C11orf86 C11orf98 C16orf46 C1QL4 C3 C3orf52 C5orf15 C5orf24 C6orf141 C8orf58 CA12 CA9 CABLES2 CABP1 CACNA1H CACNA2D2 CADM4 CALB1 CALM3 CALML4 CALU CAMK2D CANX CAPN13 CAPN6 CAPRIN2 CAPS2 CARS1 CASP10 CATSPERQ CAV1 CAV2 CAVIN2 CAVIN3 CBX1 CBX2 CCDC112 CCDC150 CCDC32 CCDC50 CCDC6 CCDC86 CCDC9 CCDC9B CCN1 CCNB1 CCNF CD163 CD22 CD33 CD52 CD58 CD59 CD74 CD82 CD9 CDC25A CDC25B CDC25C CDC42BPG CDC42SE2 CDC6 CDC7 CDCA2 CDCA3 CDCA5 CDCA8 CDH1 CDIP1 CDKN1A CDKN1B CDKN1C CEACAM1 CEBPZOS CEMIP CENPF CEP128 CEP55 CEP89 CFAP100 CFAP20DC CFAP44 CFAP53 CFAP96 CFLAR CGNL1 CHAF1A CHD5 CHRNA5 CHRNB1 CHST13 CHTF18 CISD1 CISD3 CIT CLCF1 CLCN5 CLDN12 CLDND1 CLIP2 CLIP4 CLK1 CLK2 CLMN CLSPN CLTCL1 CMBL CMTM7 CMTM8 CNOT12 COA3 COBLL1 COL12A1 COL16A1 COL18A1 COL1A1 COL4A5 COL4A6 COL6A1 COL6A2 COL6A3 COPS2 COPS4 COQ6 COQ8A COQ8B CORO1A CORO1B CPA4 CPAP CPNE3 CPNE8 CPOX CPSF6 CRABP2 CRBN CREG1 CRLS1 CRY2 CSPG4 CSRP2 CTCF CTNNAL1 CTSB CTSL CTSV CUL9 CXCL1 CXCL16 CXCL3 CXCR4 CYB5D2 CYB5R3 CYB5R4 CYBRD1 CYC1 CYP1A1 CYP24A1 CYP26B1 CYP4F11 CYP4F12 CYRIA CYTH2 DACT1 DAP DCBLD1 DCLK1 DCTPP1 DDAH1 DDAH2 DDIT4 DDIT4L DDX28 DDX60L DENND2A DENND2B DENND2D DENND3 DEPP1 DES DGAT1 DGLUCY DHRS11 DHRS2 DHRS7 DHTKD1 DHX33 DIMT1 DIO3 DIS3L DKK4 DMAC1 DMPK DNAJB2 DNAJC1 DNAJC25-GNG10 DNHD1 DNM1 DNPH1 DOT1L DPH1 DPH2 DPP4 DRAM1 DSE DTX3L DUSP11 DUSP14 DUSP6 DYNC1I1 DYNC2I1 DZIP3 EBPL EEIG1 EFCAB10 EFNA1 EFNB2 EGLN3 EGR1 EGR3 EHBP1L1 EHF EID2 EIF2AK3 EIF2AK4 ELAPOR1 ELL3 EMB EME1 ENO2 ENO3 ENTR1 EPB41L4A EPDR1 EPM2A EPN3 EPPK1 EPS8L2 EREG ERMP1 ERVMER34-1 ESF1 ESPL1 ETS2 ETV4 EVA1A EVL EVPL EXOSC4 EXOSC5 F10 F2RL1 F3 FADS2 FAIM FAM110C FAM174C FAM216A FAM47E-STBD1 FANCI FARSB FAS FAT2 FBXO22 FBXO5 FBXO6 FBXO9 FCHSD1 FDXR FEM1C FEN1 FGF2 FGFRL1 FHL2 FIGNL1 FJX1 FKBP10 FKBP5 FLNA FLNB FLOT1 FMN1 FMNL3 FN1 FOS FOSL1 FOSL2 FOXL1 FOXM1 FOXN2 FOXO6 FOXQ1 FRAS1 FUCA2 FUS FUT2 G3BP1 GABBR1 GABRD GABRQ GALNT14 GALNT18 GALNT2 GALNT5 GANAB GAPDH GAS6 GBP2 GBP5 GCFC2 GCOM1 GDF11 GDF15 GEM GET3 GGCX GGT7 GIPR GLG1 GLRX GLT8D2 GM2A GMNN GNAL GNRH1 GOLGA7B GPAM GPD1L GPI GPRC5B GPSM2 GPT2 GRAMD1B GRAP2 GRB10 GREB1L GRHL1 GRHL3 GRIN2B GRINA GSDMB GSDME GSN GTF2F2 GTF2H5 GTF3A GTSE1 GUCA1B H1-0 HABP4 HACL1 HAUS6 HBE1 HCFC1R1 HDAC5 HDAC6 HDGFL2 HELZ2 HEPH HERC3 HES1 HFE HIF1A HIGD1A HIKESHI HILPDA HINT1 HIVEP3 HJURP HK2 HKDC1 HLA-B HMGB2 HMGB3 HMMR HMOX1 HNRNPA1 HNRNPH1 HOGA1 HOXB3 HOXB4 HOXB5 HOXB6 HOXB7 HOXB8 HOXB9 HOXC9 HPCAL1 HR HS6ST2 HSP90AA1 HSPA4L HSPA8 HSPB1 HSPH1 HYAL1 HYOU1 ICE2 ID1 ID2 ID3 IDS IER2 IFIT2 IFIT3 IFIT5 IFITM2 IFT88 IGF2BP2 IGF2BP3 IGFBP3 IKBIP IKBKE IL18BP IL1A IL1RAP IL6ST INAFM1 INCENP INKA2 INPP4B INPP5D INSIG2 INTS6 IPO11 IQANK1 IQGAP2 IQGAP3 IRF7 IRS1 IRX3 ISCU ISG15 ISG20 ISYNA1 ITGA2 ITGA3 ITGA5 ITGAX ITGB4 ITGB8 ITPA ITPRID2 IVD JADE2 JAG1 JARID2 JTB JUN JUNB KALRN KANK2 KBTBD6 KCND1 KCNK5 KCNK6 KCTD11 KCTD14 KDM3A KDM7A KHNYN KIAA0040 KIF11 KIF12 KIF14 KIF15 KIF18A KIF18B KIF1B KIF20A KIF21B KIF23 KIF2C KIF4A KIF5A KIF5C KIFC1 KITLG KLF13 KLF4 KLF5 KLF6 KLF7 KLHDC2 KLHL30 KLHL35 KLK10 KLK5 KLK7 KLK8 KNL1 KNTC1 KPNA2 KRT13 KRT15 KRT23 KRT34 KRT37 KRT86 KRTAP2-3 KSR2 KYAT3 LAGE3 LAMA5 LAMB1 LAMC1 LAMC2 LAMTOR1 LAPTM4B LARGE1 LBHD1 LCK LCN2 LDB2 LEPROT LFNG LGR4 LIPA LIPH LITAF LIX1L LMNB1 LMO2 LMTK3 LOXL2 LPAR1 LPCAT1 LRFN4 LRP1 LRP1B LRP2BP LRRC23 LRRC58 LRRC66 LRRK1 LRWD1 LSM1 LSMEM1 LTB LTBR LTK LUC7L3 LY6K LYRM1 LYRM7 MACC1 MAFK MAG MAGED2 MAGEE1 MAGI1 MALL MALT1 MAMSTR MAN1A1 MAOB MAP1B MAP3K20 MAPK4 MAPK8IP3 MARCKSL1 MARS2 MAT2A MB MBNL2 MBNL3 MBOAT2 MBP MCAM MCAT MCL1 MCM10 ME2 MECOM MEF2C MEGF8 MEIS3 MELK MESP1 METRN METTL8 MEX3A MFGE8 MGAT2 MGST1 MGST2 MIDN MIMS2 MISO1 MITF MKI67 MLEC MLKL MMAB MMEL1 MMP1 MMRN2 MOB4 MOK MON1A MORN4 MORN5 MOSMO MPC1 MPP7 MPRIP MROH6 MRPL19 MRPL23 MRPL3 MRPL30 MRPL4 MRPS16 MRPS18C MRPS30 MRTO4 MSMO1 MT-ND2 MT-ND3 MT-ND6 MTA1 MTCL1 MTCL3 MTFMT MTMR1 MTMR6 MTUS1 MUC16 MXD1 MXD3 MYADM MYBL2 MYD88 MYH14 MYH15 MYH9 MYO5A MYO5C MYO7B MYO9B NAB2 NACAD NANOS1 NASP NAV3 NCAM1 NCAPD2 NCAPG2 NCAPH NCDN NCOR2 NDE1 NDRG1 NDRG4 NDUFAF6 NDUFAF8 NDUFB10 NDUFS8 NEDD9 NEK2 NEK3 NES NET1 NFE2L3 NFIA NFIB NFIL3 NFIX NFKB1 NFKBIA NFKBIZ NFYA NGFR NINJ1 NKX1-2 NLGN2 NLRC5 NMI NOMO1 NOSTRIN NOTUM NOVA2 NOXO1 NPC1 NQO1 NQO2 NR1D1 NR4A1 NR4A2 NR6A1 NRG1 NRGN NRP1 NSL1 NSUN6 NT5E NTN4 NTPCR NUCB1 NUDT19 NUF2 NUPR1 NWD1 OASL OBSCN ODAD2 ODF2 OGDHL OGFRL1 OLFM1 OPLAH ORAI3 ORC1 ORM1 ORM2 OS9 OSBPL2 OSBPL3 OSGIN1 OTUB2 OTUD7A OVOL1 P4HA1 P4HA2 P4HB PAG1 PAGE2B PALLD PALM3 PAM PANK1 PAPSS2 PAQR6 PAQR8 PARD6G PARP14 PARVA PBX1 PBX4 PCBD1 PCBP3 PCGF5 PCK2 PCLO PDCD2L PDE11A PDE12 PDE3B PDE4B PDE9A PDGFA PDGFC PDIA5 PDIK1L PDK1 PDLIM5 PDLIM7 PER1 PER2 PEX10 PFKFB4 PGBD1 PGGHG PGGT1B PGK1 PHF11 PHLDA3 PHPT1 PIF1 PIGB PIGW PIH1D2 PIK3AP1 PIK3IP1 PIM1 PIP4K2A PLA2G4C PLA2G7 PLAU PLAUR PLCB3 PLCB4 PLEC PLEK2 PLEKHA4 PLEKHB1 PLEKHF1 PLEKHG1 PLEKHG2 PLIN2 PLK1 PLK2 PLK4 PLOD1 PLOD2 PLPP2 PLS1 PLXNA3 PMAIP1 PNN PNO1 PNPO POF1B POFUT4 POGLUT1 POLDIP2 POLE POLQ POLR1B POLR3C POPDC3 PPFIA4 PPFIBP2 PPIB PPL PPM1D PPP1R1A PPP1R1B PRC1 PRDX3 PRF1 PRKACB PRKAG2 PRMT3 PROCR PRRX2 PRSS22 PSAP PSCA PSMA3 PSMB10 PSMB9 PSMD5 PSMG1 PSMG4 PSRC1 PSTPIP2 PTAFR PTGS1 PTMA PTMS PTPRH PTPRS PVR QKI R3HDM2 RAB26 RAB31 RABGGTB RADIL RALGPS2 RAMP1 RAP1GAP RARA RASA3 RASA4 RASGRP3 RBBP9 RBM47 RBMS2 RCL1 RELB RERG RETREG1 RETSAT REXO2 RFC5 RFK RGS2 RHOD RHOU RHOV RIGI RIMKLA RIMOC1 RINT1 RMDN3 RND2 RND3 RNF125 RNF145 RNF19B RNF208 RNF24 RNF43 RNF7 RPGR RPL22L1 RPL7L1 RPP30 RPS27L RPS6KA5 RPS6KB2 RREB1 RRM1 RRM2 RRM2B RRS1 RSRC2 RTKN2 RYR1 S100A10 SAA1 SACK1A SACK1B SAMD12 SAMD9 SAP18 SAT1 SAV1 SAXO4 SCARA3 SCD5 SCG2 SCLY SCO2 SCUBE1 SDCBP2 SDHB SEC24D SELENOP SELENOT SEMA3A SEMA3D SEMA3F SEMA6A SENP3 SERINC5 SERPINA3 SERPINA5 SERPINB1 SERPINB9 SERPINE1 SERPINE2 SERPINI1 SERTAD2 SESTD1 SETD5 SFN SFXN2 SFXN4 SGO2 SH2B3 SH3BGRL3 SH3GL1 SH3PXD2A SH3RF1 SH3RF2 SH3TC2 SHISA5 SIRPA SKA1 SKA3 SKAP1 SLC11A2 SLC15A2 SLC16A14 SLC16A3 SLC1A3 SLC25A24 SLC25A38 SLC2A12 SLC2A3 SLC2A6 SLC35F3 SLC38A5 SLC39A10 SLC46A3 SLC5A1 SLC5A3 SLC61A1 SLC6A6 SLC7A11 SLC7A6 SLC9B2 SLCO4A1 SLX4 SMAD7 SMAGP SMC4 SMIM20 SMIM3 SMURF2 SNAI2 SNCG SNN SNRNP70 SNTB1 SOCS1 SOD2 SOS2 SOX4 SPAG5 SPARC SPC25 SPCS1 SPCS3 SPIRE2 SPOCK3 SPR SPRY4 SPTB SPTSSB SRM SRSF1 SRSF4 SRSF8 SSBP2 SSBP3 SSC4D ST3GAL1 ST7 ST7L STAT1 STAT2 STEAP2 STK17A STN1 STOM STON2 STOX2 STRA6 STRC STRIP2 STX1A STX3 STXBP6 SULT1C2 SULT4A1 SUN1 SUN2 SVEP1 SWAP70 SYBU SYDE1 SYNC SYNE4 SYNJ2 SYNJ2BP SYNPO SYP SYT1 SYT12 SYT13 SYTL3 TADA3 TAF7 TAP1 TAPBP TBC1D19 TBC1D30 TBC1D4 TBX3 TCAIM TCEAL9 TCF19 TCF7L1 TCF7L2 TCP10L TEP1 TERT TESC TESMIN TEX19 TEX261 TEX35 TFB2M TFPI TGFBR3L TGFBRAP1 TGM2 THBS1 THOC7 THRAP3 THRB TIAM1 TICRR TIGAR TIGD2 TIMELESS TIMP1 TIMP3 TINCR TIPE1 TLR3 TMC5 TMED7-TICAM2 TMEM109 TMEM129 TMEM132B TMEM134 TMEM14C TMEM158 TMEM218 TMEM229B TMEM237 TMEM64 TMEM68 TMSB10 TMSB4X TNFAIP8 TNFRSF10C TNFRSF8 TNFSF9 TNIK TNNT2 TNS3 TNS4 TOP2A TOR1A TP53I3 TP53INP1 TPM4 TPX2 TRAF3 TRHDE TRIAP1 TRIB1 TRIM2 TRIM22 TRIM23 TRIM6 TRIM7 TRNP1 TRPV2 TRUB1 TSC22D1 TSPAN1 TTC27 TTK TTLL3 TUBA4A TUBB3 TXN TXNDC15 TXNDC9 TYSND1 UBA3 UBASH3B UBE2C UBE2D1 UBE2J1 UCK2 UHRF1 UNC13A UNC5B UNC93B1 UPK3B UPP1 UQCC6 UQCR11 USP11 USP31 UST UTP15 UTP20 UTP4 VASH1 VCAN VEZF1 VGF VMA21 VMA22 VNN1 VRK2 VWA5A WDR1 WDR12 WDR18 WDR44 WDR74 WDR77 WHRN WNT10B WNT7A WNT7B WWOX XK XTBD1 YARS2 YBX3 YDJC YEATS2 ZBED2 ZBTB2 ZBTB38 ZC3H12C ZCCHC12 ZCWPW1 ZDHHC1 ZDHHC6 ZFP36 ZFX ZGRF1 ZHX2 ZIC5 ZMAT3 ZMPSTE24 ZMYND11 ZNF112 ZNF117 ZNF134 ZNF136 ZNF160 ZNF165 ZNF211 ZNF212 ZNF219 ZNF23 ZNF266 ZNF350 ZNF367 ZNF395 ZNF398 ZNF461 ZNF503 ZNF550 ZNF552 ZNF558 ZNF559-ZNF177 ZNF587B ZNF594 ZNF607 ZNF608 ZNF680 ZNF689 ZNF708 ZNF771 ZNF79 ZNF83 ZNF865 ZNF875 ZNF91 ZNHIT2 ZSCAN30 ZSWIM6 ZSWIM8 ZWINT
Column: 41467_2020_18259_MOESM5_ESM.xlsx-Supplementary_Table_2-Unnamed_11; 41467_2020_18259_MOESM11_ESM.xlsx-Fig_3b-Symbol
Caption: generated 1510 differentially expressed genes (DEGs) (FDR < 0.01) (Fig. 3b and Supplementary Data **2**)  Supplementary Data 2

Genes (9): EPOR LGALS9 NFKB1 NFRKB NLRP1 PTBP2 RBM26 SRSF5 TEC
Column: 41467_2020_18259_MOESM11_ESM.xlsx-Fig_3j-FBXO5

Genes (6): CENPF CNOT7 DLG1 TERF1 TTK ZWILCH
Column: 41467_2020_18259_MOESM11_ESM.xlsx-Fig_5b-Unnamed_0

Genes (22): ACIN1 AKAP8L CLK2 CLK3 CPSF1 DAZAP1 DDX39B FUS KHSRP PABPN1 PNN PTBP1 RAVER1 RBM10 RBM4B SART1 SCAF1 SF3A2 SNRNP70 SNRPA SRRT U2AF2
Column: 41467_2020_18259_MOESM11_ESM.xlsx-Supplementary_Fig_1d-Unnamed_0

Genes (6): AKT1 CD151 CTTN MAPK14 RBM15 SNRPD1
Column: 41467_2020_18259_MOESM11_ESM.xlsx-Supplementary_Fig_2e-Unnamed_0

Genes (5): FGFR1 FGFR2 GRB7 PRELID3A SKA2
Column: 41467_2020_18259_MOESM11_ESM.xlsx-Supplementary_Fig_3e-Unnamed_0

Genes (5): AURKA CCNB1 CCNB2 CENPF KIF2C
Column: 41467_2020_18259_MOESM11_ESM.xlsx-Supplementary_Fig_5b-Crispr-NC

Genes (9): CPAP KIF23 LIG1 RANBP1 SGO1 SMARCA4 UBA52 USP47 ZWINT
Column: 41467_2020_18259_MOESM11_ESM.xlsx-Supplementary_Fig_7a-Unnamed_0

Genes (28): DDX1 DDX5 DHX15 DHX9 HNRNPA1 HNRNPA2B1 HNRNPC HNRNPD HNRNPH1 HNRNPK HNRNPM HNRNPU NONO PABPC1 PTBP1 SF1 SF3A2 SF3B2 SF3B3 SFPQ SMN1 SRSF1 SRSF2 SRSF4 SRSF5 SRSF7 U2AF1 U2AF2
Column: 41467_2020_18259_MOESM11_ESM.xlsx-Supplementary_Fig_9i-MTA1-RBP

Genes (226): ABL2 ACTB ALB ALDH1A3 ANXA2 APC ASH2L ASPH ATAD3A ATAD3B ATP2A2 ATP5F1A ATP5F1B ATP5F1C ATP5PD ATP5PO BAP1 BRI3BP BUB3 CAPRIN1 CAPZA1 CASK CCT3 CCT5 CCT6A CENPF CFL1 CHD4 CKAP4 CKAP5 CNNM1 CTNNB1 CXXC1 DDB1 DDOST DDX17 DDX20 DDX3X DDX47 DDX5 DHX30 DHX9 DNAJA1 DPM1 EEF1A1 EEF1A2 EEF1B2 EEF2 EIF2AK2 EIF2B1 EIF2B2 EIF2B3 EIF2B4 EIF2B5 EIF2S1 EIF2S3 EIF4E EIF4ENIF1 EWSR1 EZR FARSA FASN G3BP1 G3BP2 GAPDH GATAD2A GATAD2B GCN1 GEMIN4 GEMIN5 GSTP1 HDAC1 HDAC2 HELZ HNRNPA1 HNRNPA2B1 HNRNPA3 HNRNPAB HNRNPCL1 HNRNPD HNRNPF HNRNPH1 HNRNPK HNRNPM HNRNPR HNRNPU HRNR HSP90AA1 HSP90AB1 HSP90B1 HSPA1A HSPA1B HSPA1L HSPA5 HSPA6 HSPA8 HSPA9 HSPD1 IGF2BP2 IGF2BP3 ILF2 IMMT IRS2 ITGB7 KCTD10 KPNA1 LGALS3BP LMNA LMNB1 LRPPRC LRRC59 MAGEB2 MAP4 MBD2 MBD3 MFF MRPL11 MT-ATP6 MTA1 MTA2 MTA3 MTCL1 MVP MYH9 NDUFS1 NDUFV2 NONO NPM1 NUCLEOLIN OGT PABPC1 PARP1 PCMT1 PHB1 PHB2 PKM PPP1R12A PRDX1 PRKDC PRPF8 PTBP1 PTRH2 RAB10 RAB11B RAB14 RAB8A RACK1 RBBP4 RBBP5 RBBP7 RPL11 RPL12 RPL13 RPL14 RPL15 RPL17 RPL18A RPL21 RPL23A RPL24 RPL3 RPL5 RPL7 RPL7A RPL8 RPL9 RPLP0 RPLP1 RPN1 RPN2 RPS10 RPS11 RPS13 RPS18 RPS2 RPS3 RPS3A RPS4X RPS5 RPS7 RPS8 RPS9 SEPTIN9 SERBP1 SETD1A SFPQ SLC25A11 SLC25A5 SMCHD1 SMN1 SMN2 SNCAIP SND1 SNRNP200 SNRPB STARD3 STRAP SURF4 SYNCRIP TBC1D15 TCP1 TJP1 TMED9 TMPO TPR TRIM21 TRIM25 TRIO TUBA1A TUBA1B TUBA1C TUBA4A TUBA8 TUBB TUBB3 TUBB4B VDAC2 WDR5 WDR82 XRCC5 XRCC6 YBX1 YWHAQ YWHAZ ZHX1 ZNF592
Column: 41467_2020_18259_MOESM4_ESM.xlsx-Mouse_anti-MTA1_interactome-Supplementary_Data_1_MTA1_potential_interactome_defined_using_two_specific_antibodies
Caption: To examine the possible MTA**1**  Supplementary Data 1

Genes (135): ACTA2 ACTB ALB ALDH1A3 ALYREF ANXA1 ANXA2 APOE ATP1A1 ATP5F1A ATP5F1B ATP5F1C ATP5PO B4GALNT2 CCT3 CCT4 CFL1 CHD4 DBT DCD DDOST DDX3X DDX5 DECR1 DHX9 DLAT DLST DNAJA1 DSG1 DSP EEF1A1 EEF1B2 EEF1G ENO1 EZR FAM3C FLG2 FLNC G3BP1 GAPDH GATAD2A GATAD2B GSTP1 H2AC4 H2AC8 HDAC1 HDAC2 HNRNPA1 HNRNPA2B1 HNRNPAB HNRNPD HNRNPK HNRNPM HNRNPU HRNR HSP90AA1 HSP90AB1 HSP90B1 HSPA1A HSPA1B HSPA1L HSPA5 HSPA6 HSPA8 HSPA9 HSPB1 HSPD1 IPO5 KARS1 KPNB1 KRT13 LGALS7 LGALS8 LMNA LMNB1 LMNB2 LRRC59 MAGEB2 MBD2 MBD3 MTA1 MTA2 MYH9 NDUFS1 NONO NPM1 NSUN5 NUCLEOLIN PABPC1 PCMT1 PCNA PHB1 PHB2 PIP PKM PRDX1 PRKDC PTBP1 RAB10 RAB11B RAB2A RAB7A RBBP4 RBBP7 RPL11 RPL12 RPL14 RPL17 RPL7 RPL9 RPLP0 RPLP1 RPN1 RPN2 RPS10 RPS3 RPS3A RPS4X RPS5 RPS7 RUVBL1 S100A11 SERBP1 SFPQ SLC25A3 SLC25A5 TCFL5 TMPO TUBA1B TUBB VAPA VDAC2 XPO1 XRCC5 XRCC6
Column: 41467_2020_18259_MOESM4_ESM.xlsx-Rabbit_anti-MTA1_interactome-Supplementary_Data_1_MTA1_potential_interactome_defined_using_two_specific_antibodies
Caption: To examine the possible MTA**1**  Supplementary Data 1

Genes (95): ACTB ALB ALDH1A3 ANXA2 ATP5F1A ATP5F1B ATP5F1C ATP5PO CCT3 CFL1 CHD4 DDOST DDX3X DDX5 DHX9 DNAJA1 EEF1A1 EEF1B2 EZR G3BP1 GAPDH GATAD2A GATAD2B GSTP1 HDAC1 HDAC2 HNRNPA1 HNRNPA2B1 HNRNPAB HNRNPD HNRNPK HNRNPM HNRNPU HRNR HSP90AA1 HSP90AB1 HSP90B1 HSPA1A HSPA1B HSPA1L HSPA5 HSPA6 HSPA8 HSPA9 HSPD1 LMNA LMNB1 LRRC59 MAGEB2 MBD2 MBD3 MTA1 MTA2 MYH9 NDUFS1 NONO NPM1 NUCLEOLIN PABPC1 PCMT1 PHB1 PHB2 PKM PRDX1 PRKDC PTBP1 RAB10 RAB11B RBBP4 RBBP7 RPL11 RPL12 RPL14 RPL17 RPL7 RPL9 RPLP0 RPLP1 RPN1 RPN2 RPS10 RPS3 RPS3A RPS4X RPS5 RPS7 SERBP1 SFPQ SLC25A5 TMPO TUBA1B TUBB VDAC2 XRCC5 XRCC6
Column: 41467_2020_18259_MOESM4_ESM.xlsx-Overlap-Supplementary_Data_1_MTA1_potential_interactome_defined_using_two_specific_antibodies
Caption: To examine the possible MTA**1**  Supplementary Data 1

Genes (377): ABAT ABCC2 ABTB1 ACD ACSS2 ADCY7 ADGRG1 AGER AGRN ALS2 ALS2CL AMDHD2 AMT ANKRD36 ANKRD36C ANKRD9 AP2A1 ARHGAP21 ARHGAP45 ARHGEF16 ARL4C ARMC6 ASAP3 ASTE1 ATAD3B ATG4B ATP5F1D ATR B3GNT3 BAX BCAT2 BCKDK BNIPL BRD4 BRF1 BRSK1 BTN3A3 C21orf58 CAMKK1 CARMIL3 CCDC38 CCDC40 CCPG1 CDC16 CELSR1 CEP164 CEP72 CEP95 CES3 CFAP46 CFAP74 CHAF1A CHCHD5 CHD3 CHPT1 CHRD CHTOP CIAO3 CILK1 CNEP1R1 CNIH4 CNTRL COG1 COL4A5 COL7A1 COMMD4 COQ6 CPSF4 CRELD1 CSK CSKMT CTC1 CTNS CXXC1 DCTN1 DCUN1D2 DDAH1 DDRGK1 DDX11 DDX5 DEDD DENND2B DENND4B DGKQ DMTN DNAJB13 DNAJC4 DNHD1 DNMT3A DNPEP EDC3 EDC4 EIF4G1 ELOVL6 ENO2 EOLA1 EPHB3 EPOR EPS8L2 ERAP2 ERCC3 ESAM ESR2 FAM167B FAM227B FANCA FASTK FBXO27 FDFT1 FHOD1 FITM1 FYRD1 GANC GAS2L1 GBP3 GCAT GDPD3 GFOD2 GLUL GNB3 GORASP1 GPN2 GPR155 GPR75 GRIN1 GRIN3B GTF2IRD1 HAGHL HDAC10 HDAC6 HGH1 HMCN2 HPS1 HRAS HROB HSDL1 HSH2D HSPA8 ICE1 IFT140 INF2 INO80E INPPL1 IREB2 ITIH4 IZUMO4 KCTD18 KIAA0586 KIFC2 KLC2 KLK6 KNOP1 KRABD5 LARGE2 LBX2 LEKR1 LGALS9 LIMK2 LINS1 LPCAT4 LRRC40 LRTOMT LTO1 LZTR1 LZTS1 MAMDC4 MAP1S MAP4K1 MAP7D1 MAT2A MAZ MED12 MED24 MED6 MELTF MFAP3L MIB2 MID1IP1 MIF4GD MKI67 MKNK1 MMP28 MON2 MOSMO MPDU1 MPP3 MRPL4 MRS2 MSANTD4 MSL1 MTA1 MTCL2 MTERF3 MTHFR MTMR3 MXD3 MYG1 MYNN MYO9B NAA10 NAGK NAGS NAPA NAPRT NCSTN NDUFAF6 NDUFB4 NEO1 NEURL4 NFRKB NGDN NICN1 NLRP1 NLRP2 NMT1 NOL12 NOP16 NOP2 NPHP3 NPIPB11 NPIPB5 NR2C2AP NR4A2 NUDT6 NUP85 OAS3 OBSCN OCEL1 OGFOD1 OPLAH ORC2 OTUB1 PACS2 PAFAH1B3 PAPLN PARP10 PAXX PCNT PDE2A PELP1 PGAP3 PHF8 PHKA1 PICK1 PIGB PIGO PITRM1 PLCB2 PLEKHG5 PLXNB1 PMEL PML POLD2 PPIP5K1 PPM1N PRICKLE3 PROM2 PRR14 PTS PUM1 QSOX2 RAD51AP1 RASAL1 RBIS RBM26 RCN2 REC8 RFXANK RGL3 RNASE1 RNF146 RNF183 RNF44 RUSC2 SAFB2 SAMD9L SDHA SEC62 SETD1B SFXN2 SGSM3 SH3RF2 SH3TC1 SHFL SHOC1 SIGIRR SLC23A3 SLC25A10 SLC26A6 SLC26A7 SLC33A1 SLC35E1 SLC44A5 SLC8B1 SLCO4A1 SLX4 SMC4 SMG5 SMG9 SMO SMPD2 SNAPC3 SOBP SOX15 SP100 SPDYC SRPK3 SRSF5 SSR1 STK26 STK32C STK36 STRADA STYX SUPT5H SYNPO SYTL1 TAF1C TAP2 TARS1 TBC1D2B TCIRG1 TCTN1 TEC TERT TFEB TFR2 TGFA THBS3 TMEM106C TMEM120A TMEM184A TMEM191C TMEM201 TMEM218 TMEM63C TMEM91 TNS4 TRERF1 TRIP6 TSLIG2 TTC9C TTLL4 TTYH3 UBP1 UBR1 UQCC1 USP31 USP36 VAMP2 VASH1 VCPKMT VPS45 WAC WBP2 WDR11 WRAP73 YIF1B ZBTB40 ZC3H14 ZDHHC24 ZDHHC8 ZFC3H1 ZFP30 ZFYVE19 ZNF182 ZNF266 ZNF283 ZNF296 ZNF333 ZNF621 ZNF74 ZNF76 ZNF789 ZNF814 ZSWIM8 ZWILCH
Column: 41467_2020_18259_MOESM6_ESM.xlsx-IR-Unnamed_36
Caption: knockout led to 1467 significantly regulated AS events (RASEs, p-value < 0.05) residing in 12**3**  Supplementary Data 3

Genes (730): ABHD11 ABHD14B ABHD3 ABI2 ABLIM2 ABLIM3 ACACA ACAD11 ACOT9 ACSF2 ACSL5 ADAM32 ADD1 ADGRG1 ADNP AFDN AFMID AGAP1 AGAP4 AKAP13 AKIP1 AKT1 ALAS1 ALKBH2 ALKBH7 ANAPC11 ANKHD1 ANKRD11 ANXA11 AP1B1 AP4M1 APEX1 APLF APLP1 APP ARB2A ARHGAP33 ARHGDIA ARHGEF5 ARHGEF7 ARHGEF9 ARL16 ARL2 ARL6IP4 ARMC2 ARRB1 ARRB2 ARRDC2 ASAH1 ASPH ATAT1 ATG9A ATP2B1 ATP5IF1 ATP5MC1 ATP5MK ATP5PF ATP6V0B ATP6V1D ATPSCKMT ATXN2 ATXN7L3 AURKA B4GALT7 B9D1 BACE2 BAG6 BBS5 BCAP29 BCL2L1 BCL2L2 BCL7B BCLAF1 BEX2 BIN1 BOD1 BORCS8-MEF2B BRCC3 BRD8 BRWD3 BTBD10 BTF3L4 BTG3 BTN3A2 BTNL9 BUB1B BUD23 C1orf54 C2CD3 CAMK2D CAMKK2 CANT1 CAP1 CAPRIN2 CASP10 CASP2 CATSPER3 CBX5 CCDC120 CCDC136 CCDC14 CCDC24 CCDC57 CCDC90B CCDC91 CCP110 CCS CD44 CD47 CDC16 CDK10 CDV3 CEBPZOS CENPC CENPE CENPO CEP131 CEP43 CEP78 CERS2 CERS4 CFAP20DC CFAP418 CFAP53 CFAP58 CHD2 CHEK1 CHKA CHMP3 CHRNB1 CIMIP2B CKLF CLDND1 CMC2 CNTNAP1 COA8 COG6 COL13A1 COL4A6 COMMD3 COMMD3-BMI1 COMT COQ7 COQ9 COX7A2 CPNE7 CREB1 CRLS1 CRYBG2 CRYZL1 CSNK1A1 CSTPP1 CTBP2 CTNS CTSB CTSL CTTN CYRIB DAZAP1 DBF4B DBP DCBLD1 DDX3X DDX60L DERL2 DGCR6L DHRS4 DLG1 DLG3 DLG5 DNAJA3 DNAJA4 DNAJB14 DNAL1 DNM1 DNPEP DPH5 DRC4 DSP DST DYNC1I2 EBF4 ECE1 EDA EED EFCC1 EGFL8 EIF2B4 EIF3J EIF4G3 EIF5A ELF2 ELOVL1 ELOVL6 EMC1 ENTR1 EPB41 EPB41L1 EPC2 EPN2 ERI3 ERRFI1 ESYT2 ETFA EXOC3 F3 FAAP100 FAAP20 FAIM FAM13B FAM174C FAM3A FBXO22 FBXO44 FBXO5 FCHO1 FDPS FGFR1 FGFR2 FHAD1 FHL2 FHL3 FIG4 FKBP8 FLAD1 FLYWCH2 FMC1-LUC7L2 FMR1 FNBP1 FOXP4 FRAS1 FUBP3 FXR1 GALE GART GCAT GEMIN6 GGCT GIGYF2 GIPR GLB1 GLCE GLI4 GLRX2 GLS GLT8D1 GMEB1 GNAS GNB1 GOLGA4 GOLGA7 GOLGB1 GPANK1 GPR137B GPS2 GRB7 GTF3C2 GUK1 GULP1 HAUS2 HBS1L HCFC1R1 HDAC11 HDLBP HEXD HIRIP3 HLA-C HMGCL HNRNPC HNRNPDL HNRNPH3 HNRNPM HOMER3 HS6ST2 HSD11B1L HSF4 HSPD1 HTATIP2 HYI IARS1 IDH3B IFI27 IFT20 IL4R IMPDH1 ING4 INIP INO80E INPP5E INPP5J IQCF1 IQSEC1 IRX4 ISCU ITGA6 ITGB4 IVD JADE1 KCNG1 KCTD13 KDM6A KDM6B KHDC4 KIAA1191 KIAA1328 KIF2A KLHDC2 KLHL13 KLHL17 KLHL24 KLHL42 KLK8 KMT2A KRAS KRT23 KRT7 KRTCAP3 LAMB1 LAMC3 LAMTOR4 LEMD1 LIMCH1 LLGL2 LMNA LMNTD2 LRP8 LRRC20 LSM1 LSM5 LST1 LTAP1 LTK LUC7L3 LYRM1 MAD1L1 MAGEA2 MAP3K6 MAP3K7 MAP7D1 MARF1 MARK3 MAT2B MATR3 MAX MCF2L MCM8 MDFI MDN1 MED27 METTL26 MFAP2 MIDN MIMS1 MINK1 MIPOL1 MIX23 MKNK2 MLLT10 MLXIPL MMEL1 MMS19 MORC4 MORF4L2 MPDU1 MPZL1 MRPL34 MRPL55 MRPS18C MSMO1 MTF2 MTIF3 MTMR2 MTNAP1 MTRFR MUTYH MVP MYCBP2 MYH14 MYL12B MYL6 MZT2B NAA16 NAB1 NACA NAP1L1 NAT9 NBPF1 NBPF12 NBPF14 NBPF26 NBPF9 NCAPH2 NDST2 NDUFAF1 NDUFB11 NDUFV3 NEDD4L NEO1 NF2 NFIX NFKB1 NHP2 NIPA2 NME6 NOC2L NOM1 NOP2 NPEPL1 NPHP4 NPM1 NPM2 NQO2 NRF1 NSMF NT5DC4 NTMT1 NUDT3 NUDT6 NUP153 NUSAP1 OCLN ODF2L OGFOD3 ORC3 OS9 OXLD1 PACS2 PACSIN2 PAM16 PANK2 PARP3 PBX1 PCGF2 PCGF5 PCSK6 PDCD10 PDCD2 PDCD5 PDE4A PDE9A PDGFA PDZD7 PEA15 PEX14 PEX26 PEX5 PFDN1 PFKFB3 PHC3 PHF21A PHF6 PHYH PICK1 PIERCE1 PIGN PIGT PIP4K2A PIP4K2C PIP5K1A PIP5KL1 PKD1 PLA2G15 PLA2G4C PLAT PLD3 PLEKHG5 PLEKHH3 PLEKHJ1 PNISR POLD3 PPCDC PPHLN1 PPIE PPIL2 PPIL3 PPM1A PPP1R1B PPP2R5E PPP4R1 PPP6R3 PPT2 PRC1 PRELID3A PRKAR1A PRMT1 PRMT7 PRPF40A PRPF40B PRPSAP2 PRR5-ARHGAP8 PRUNE1 PSENEN PSIP1 PSME3IP1 PSMG1 PSRC1 PTBP2 PTK2 PTOV1 PTP4A2 PTPA PUM1 PUS7L PXN PYROXD2 R3HDM1 RABGAP1L RABL2A RABL2B RAC1 RACGAP1 RAD1 RAD51AP1 RALB RALGAPA1 RALGPS1 RAMP1 RBAK-RBAKDN RBM4B RBMS1 RBPJ RCOR3 RDX RELL2 REPIN1 REV1 RGS5 RHPN1 RIF1 RILPL1 RMP64 RNF146 RNF19B RNPC3 ROBO3 RPA2 RPE RPL17 RPL37A RPS2 RPS3A RPS6KC1 RREB1 RRM2B RSPRY1 RTBDN RTKN2 S100A13 SAMD4B SAR1A SAXO4 SAXO6 SCN9A SCO2 SDR39U1 SEC31A SEL1L SET SETD4 SFPQ SFXN4 SGCB SGSH SH3BGR SHD SIGIRR SKA2 SKAP2 SLC12A9 SLC16A3 SLC16A5 SLC33A2 SLC35D4 SLC37A2 SLC39A13 SLC39A6 SLC4A2 SLC68A1 SMG7 SMIM19 SMN2 SNED1 SNX14 SNX19 SOD2 SORBS3 SPATS2L SPECC1 SPEF2 SPG21 SPG7 SPIN1 SPIRE2 SPPL2B SPRTN SRP9 SRRM2 SRRT SRSF10 SRSF11 SRSF5 ST3GAL2 ST3GAL3 ST3GAL4 STAT6 STIMATE-MUSTN1 STK40 SUCO SUGT1 SUMO1 SUN3 SYNE4 SYT1 SYTL3 SYTL4 TACC2 TAF15 TAF1C TANC1 TARS1 TARS2 TBCA TBCE TCAF1 TCEAL4 TCIRG1 TCOF1 TDRD3 TEAD2 TFPI THOC5 TIAL1 TJAP1 TLE2 TMC6 TMED3 TMEM106C TMEM134 TMEM141 TMEM170A TMEM175 TMEM230 TMEM232 TMEM41B TMEM87A TMEM94 TNFSF12 TNK2 TNNT1 TNRC18 TNRC6B TOP3B TOP6BL TPD52L1 TPM2 TPM4 TPX2 TRA2A TRAF7 TRAPPC12 TRAPPC6B TRIM3 TRIM37 TRIM66 TRIM7 TRIP10 TRMT1 TRMT13 TRMT2A TSC22D2 TSEN2 TSLIG1 TSLIG3C TSNARE1 TSPAN4 TTC12 TTC23 TTC7A TUT1 TXNDC11 TXNL4B UBA52 UBE2I UHRF1 UPF3B USF2 USF3 USH1C USP21 USP53 USP8 VAPB VCF2 VEZT VIPR1 VPS13A VTI1A WDR20 WDR45 WIPI1 WRAP53 YIF1B YME1L1 YWHAZ ZCCHC9 ZCWPW2 ZDHHC11 ZFP1 ZNF133 ZNF146 ZNF181 ZNF200 ZNF202 ZNF205 ZNF24 ZNF266 ZNF316 ZNF37A ZNF544 ZNF559 ZNF618 ZNF641 ZNF655 ZNF707 ZNF76 ZNF783 ZNG1A ZNG1E ZRANB2 ZSCAN25
Column: 41467_2020_18259_MOESM6_ESM.xlsx-NIR-Unnamed_50
Caption: knockout led to 1467 significantly regulated AS events (RASEs, p-value < 0.05) residing in 12**3**  Supplementary Data 3

Paper: PMC7479136
